Paper: PMC3528283
Gene lists read by software from the paper's tables and supplementary files (Rummagene). Names were converted to human gene symbols, whatever the organism studied; row order is not kept.

Column: viruses-04-03625-s001.xlsx-Sheet1-Unnamed_1
Caption: and the specific viral systems in which the interaction was observed, are available in **Table S1**  Click here for additional data file
Genes (269): CLEC4G TSG101 LYN HSPA5 EPO BET1L GLRA1 FBL CLEC4M IKBKE PTPRT HCLS1 OR7A10 GABBR2 RAC1 COX7A2L SNCA PXN MPZ S100A9 HRK MAPK10 RBM3 BBC3 VTN MBP ZFP37 CDC25B ANXA2 UBE2I STMN1 NFKBIE PPP1R15B XPO1 ZNF446 DNAJB1 MAT2A DDX60L CD247 GOT2 CTBP1 UQCRFS1 INPP5D BCAR1 DNM2 CALB2 JUN ENO1 MAPK3 STX11 PDGFRB ADRB2 GRIK2 ARHGAP23 PIWIL3 FHIT NLN TH MAPT FOXF2 PDC IL1R1 COL1A2 EIF4E EIF3A RAB7A HSF4 EPS15 VCP DTNA TLR2 XRCC4 PLA2G4A DNM1 CDC37 SRPK2 NRL EIF4G1 PTK2 ZNF148 GRIA2 CHEK2 SNU13 LCP2 CYBB AIMP1 NOS3 VIM ELOA IRF3 FEZ1 SRP54 NCK1 PLEK2 AKT1 FAS IDH3A KATNB1 LARGE1 IFNB1 KIFAP3 LMNB1 RET CBL RPLP1 SRF TIAL1 HNRNPD PTMA VWF MAPRE1 STRN3 WDR46 KIT TP53 EPM2A ATF2 NLRP2 DCTN1 RBBP9 RPLP2 CD55 NUTF2 PKLR DAG1 MAPDA STOM PML HSPA8 RAB4A DCD CXCL8 MET LMNA LYSMD1 STAT5A PRKAR1B STAT1 NONO RPS6 BST2 STAT3 AGT CDK15 TNF EDNRA YWHAQ IL10 DTNB IFIH1 DLG4 PDCD6IP CDC40 UTP11 PPME1 ANXA4 SLC9A3 SYVN1 ARRB1 MGP LGALS3 EIF3G PRKCA MEF2D STK3 CASP6 RACK1 EEF2 SNAPIN AFDN FAU ATP2B1 HNRNPK ACO1 RANBP3 SMARCD1 SCN2A PRKAB1 CSF1R TAS2R19 UQCRC1 CFTR ACACA CDK2 GSK3B PTEN NPM1 ERCC2 MARCKS AURKA PKN2 ITPR1 NEFM FGA INSR PRKCD GYS1 TARDBP SLC46A1 TJP2 NEK3 FAM167B AXL P2RY10 CAMK2A IFI35 EZR G3BP1 CAV1 RPLP0 H1-8 RIGI SUPT5H ERBB2 ITCH MBTPS1 MSH6 BTK LAMC3 RB1 XRCC6 HMGCR HNRNPL TFRC EIF3I GRM2 ANXA1 HSPD1 XPA ERN2 IL6 FRS2 CARD14 SYN1 BLK FEN1 PLCB1 THPO PDHA1 PHB1 NR4A2 MSN ATP5IF1 HLA-B ATP1A1 RASA1 EGFR POLD1 PCYT1A E2F1 HSPA6 MAPK8 SOD2 HMOX1 NCF1 GBF1 SERPINA1 CALD1 TYRO3 UTP6 ATP6AP2 MXI1 DCAF13 KRT1 PLCG1 CD9 NOP56 HBD RAB8A
